Paper: PMC13143078
Source: Rummagene, which extracts columns of genes from supplementary tables. Genes are given as human symbols even where the study used another organism, and not in the table's order.

Column: pone.0347642.s001.xlsx-Immune_infiltration-Gene_symbol
Genes (517): ABCB4 ABCB9 ACAP1 ACHE ACP5 ADAM28 ADAMDEC1 ADAMTS3 ADGRE1 ADGRE2 ADGRE3 ADGRG3 ADRB2 AIF1 AIM2 ALOX15 ALOX5 AMPD1 ANGPT4 ANKRD55 APOBEC3A APOBEC3G APOL3 APOL6 AQP9 ARHGAP22 ARRB1 ASGR1 ASGR2 ATP8B4 AZU1 BACH2 BANK1 BARX2 BCL11B BCL2A1 BCL7A BEND5 BFSP1 BHLHE41 BIRC3 BLK BMP2K BPI BRAF BRSK2 BST1 BTNL8 C1orf54 C3AR1 C5AR1 C5AR2 CA8 CAMP CASP5 CCDC102B CCL1 CCL13 CCL14 CCL17 CCL18 CCL19 CCL20 CCL22 CCL23 CCL4 CCL5 CCL7 CCL8 CCND2 CCR10 CCR2 CCR3 CCR5 CCR6 CCR7 CD160 CD180 CD19 CD1A CD1B CD1C CD1D CD1E CD2 CD209 CD22 CD244 CD247 CD27 CD28 CD300A CD33 CD37 CD38 CD3D CD3E CD3G CD4 CD40 CD40LG CD5 CD6 CD68 CD69 CD7 CD70 CD72 CD79A CD79B CD80 CD86 CD8A CD8B CD96 CDA CDC25A CDH12 CDHR1 CDK6 CEACAM3 CEACAM8 CEMP1 CFP CHI3L1 CHI3L2 CHST15 CHST7 CLC CLEC10A CLEC2D CLEC4A CLEC7A CLIC2 CMA1 CMKLR2 COL8A2 COLQ CPA3 CR2 CREB5 CRISP3 CRTAM CRYBB1 CSF1 CSF2 CSF3R CST7 CTLA4 CTSG CTSW CXCL10 CXCL11 CXCL13 CXCL3 CXCL5 CXCL9 CXCR1 CXCR2 CXCR5 CXCR6 CYP27A1 CYP27B1 DACH1 DAPK2 DCSTAMP DEFA4 DENND5B DEPDC5 DGKA DHRS11 DHX58 DPEP2 DPP4 DSC1 DUSP2 EAF2 EBI3 EFNA5 EGR2 ELANE EPB41 EPHA1 EPN2 ETS1 ETV3 FAM124B FAM174B FASLG FBXL8 FCER1A FCER2 FCGR2B FCGR3B FCMR FCN1 FCRL2 FES FFAR2 FLT3LG FLVCR2 FOSB FOXP3 FPR1 FPR2 FPR3 FRK FRMD4A FRMD8 FZD2 FZD3 GAL3ST4 GALR1 GASK1B GFI1 GGT5 GIPR GNG7 GNLY GPC4 GPR171 GPR18 GPR183 GPR19 GPR25 GPR65 GRAP2 GSTT1 GYPE GZMA GZMB GZMH GZMK GZMM H2AC8 HAL HCK HDC HESX1 HHEX HIC1 HK3 HLA-DOB HLA-DQA1 HNMT HOXA1 HPGDS HPSE HRH1 HSPA6 HTR2B ICA1 ICOS IDO1 IFI44L IFNA10 IFNG IGSF6 IL12B IL12RB2 IL17A IL18R1 IL18RAP IL1A IL1B IL21 IL26 IL2RA IL2RB IL3 IL33R IL4 IL4R IL5 IL5RA IL7 IL7R IL9 INKA2 IRAG2 IRF8 ITK KCNA3 KCNG2 KIR2DL1 KIR2DL4 KIR2DS4 KIR3DL2 KIRREL1 KLRB1 KLRC3 KLRC4 KLRD1 KLRF1 KLRG1 KLRK1 KYNU LAG3 LAIR2 LAMP3 LAT LCK LEF1 LHCGR LILRA2 LILRA3 LILRA4 LILRB2 LIME1 LST1 LTA LTB LTC4S LY86 LY9 MACF1 MAGEA11 MAK MAN1A1 MANEA MAP3K13 MAP4K1 MAP4K2 MAP9 MARCO MAST1 MBL2 MEFV MEP1A MGAM MICAL3 MMP12 MMP25 MMP9 MNDA MROH7 MS4A1 MS4A2 MS4A3 MS4A6A MSC MXD1 MYB MZB1 NAALADL1 NCF2 NCR3 NFE2 NIPSNAP3B NKG7 NLRP3 NMBR NME8 NOD2 NOX3 NPAS1 NPIPB15 NPL NR4A3 NTN3 NTRK1 ORC1 OSM P2RX1 P2RX5 P2RY10 P2RY13 P2RY14 P2RY2 PADI4 PAQR5 PASK PAX7 PBXIP1 PCDHA5 PDCD1 PDCD1LG2 PDE6C PDK1 PGGHG PGLYRP1 PIK3IP1 PKD2L2 PLA1A PLA2G7 PLCH2 PLEKHF1 PLEKHG3 PMCH PNOC PPBP PPFIBP1 PRF1 PRG2 PRR5L PSG2 PTGDR PTGER2 PTGIR PTPRCAP PTPRG PVRIG QPCT RAB27B RADX RALGPS2 RASA3 RASGRP2 RASGRP3 RASSF4 RCAN3 REN RENBP REPS2 RGS1 RGS13 RIPOR2 RNASE2 RNASE6 RPL10L RRP12 RRP9 RSAD2 RUBCNL RYR1 S100A12 S1PR5 SAMSN1 SCN9A SEC31B SELL SEPTIN5 SEPTIN8 SERGEF SH2D1A SIGLEC1 SIK1 SIRPG SIT1 SKA1 SKAP1 SLAMF1 SLAMF8 SLC12A1 SLC12A8 SLC15A3 SLC2A6 SLC7A10 SLCO5A1 SMPD3 SMPDL3B SOCS1 SP140 SPAG4 SPIB SPOCK2 SSX1 ST3GAL6 ST6GALNAC4 ST8SIA1 STAP1 STEAP4 STXBP6 TBX21 TCF7 TCL1A TEC TEP1 TGM5 TLR2 TLR7 TLR8 TMEM156 TMEM255A TNFAIP6 TNFRSF10C TNFRSF11A TNFRSF13B TNFRSF17 TNFRSF4 TNFSF14 TNIP3 TOP6BL TPSAB1 TRAF4 TRAT1 TREM1 TREM2 TREML2 TRIB2 TRPM4 TRPM6 TSHR TTC38 TXK TYR UBASH3A UGT1A8 UGT2B17 UPK3A VILL VNN1 VNN2 VPREB3 WNT5B WNT7A ZAP70 ZBP1 ZBTB10 ZBTB32 ZFP36L2 ZNF135 ZNF165 ZNF222 ZNF286A ZNF324 ZNF442
